Paper: PMC9262976 (part 2 of 2)
Source: Rummagene, which extracts columns of genes from supplementary tables. Genes are given as human symbols even where the study used another organism, and not in the table's order.

Column: 41467_2022_31646_MOESM4_ESM.xlsx-RNA-seq_data_2-Unnamed_2
Genes (2423): RBX1, CTSK, ANKRD17, GRK6, RALGAPA1, TAPBPL, SMTN, LILRA6, CTDSP1, JUP, EME2, EVC, NECTIN2, SASH3, MARCKSL1, SEMA3E, IQSEC1, ARNT2, FGFR1OP2, GTF2H3, RAI1, CEP290, PPT1, ITPRID2, MGAT4B, DYNC1I2, CERK, ZNF106, MNMIP1, USB1, ABHD2, TENT5A, SIPA1L3, PJA2, ABHD14B, CPVL, OPN3, APC, DVL1, GDF15, TMEM9B, PIK3R5, VAMP8, DTX4, H1-2, CC2D1B, VPS35, ERMP1, PSMB6, PDGFRA, RUBCNL, FCGR2C, MAF1, UBQLN1, TRANK1, SLC3A2, SLC43A3, MFSD11, CD40, RFTN2, CCDC9B, PPAN, SDHD, PHF2, NABP1, NBPF10, SH3BP5, BLOC1S1, TRIM21, CD320, LRRC8A, ZNF180, MDM2, FNIP2, PARVA, CD44, CXCL1, AAK1, TTC39A, PIP5K1B, TIAM1, B4GALT1, DBNL, PEX10, SPHK1, TREM2, FKBP1A, G6PD, EEF2, SGK3, SPARC, ANTXR1, PRKCB, SRD5A3, H1-10, CYRIB, PLXNA2, PSMD1, BMPR2, TOP2B, TAPBP, USP2, TMEM63A, MIEF1, EBP, ARPC4, SBF1, ITGB2, GALNS, NBPF26, ELMO2, ARPC2, UBASH3B, DDX3X, DUS1L, CFL2, BIRC6, SORL1, EGR2, TBC1D14, AFAP1L1, PABPC1, DIAPH2, COMT, VAV1, IVNS1ABP, CD274, RASSF5, FLII, PSMC4, PAFAH2, ARFGEF3, ZMYND15, DDX24, CNIH3, EFNB1, PCK2, ACADVL, MACROH2A1, FASN, NUP205, SPP1, TNF, WDFY1, ASRGL1, IGFBP6, S100A11, GOLM1, IFNGR1, BTG1, RFTN1, EIF4G2, ATR, RDX, ANXA11, HLA-C, UGP2, ITPR1, COL6A1, SPATA13, RILPL2, SLC6A6, TMEM164, TEX2, DUSP2, MAPK8IP3, STAT6, DPY19L3, MICAL3, ST6GALNAC3, FOLR3, DOCK11, NEDD9, FCSK, PLCL1, TPP1, MRPL16, EXTL2, CXCL16, TM6SF1, RER1, MED1, S100A9, IL1B, IL1R2, USP14, EEIG1, USP15, SULT1B1, CCDC47, APEX1, EOGT, DIP2B, VWA5A, MAP3K11, NFYC, METTL2B, BLTP1, DLGAP4, AHI1, VWA8, CTNNA1, PPM1N, POMP, LGALS1, C1GALT1C1, ARPC1B, CAPZA2, COBLL1, CHD3, ARID2, MAVS, MMP9, COXFA4L3, B3GNT3, COPA, HUWE1, FGD6, POP4, CORO1B, ARHGDIB, CD163, PSPH, PHETA1, TMBIM4, XPO6, FAM168A, GPI, PRCP, VOPP1, NBPF19, TARS2, ACTN2, AGRN, ITGA6, LENG8, A2M, OSBPL7, PPP3CA, PFKL, CERS2, SLC52A2, MTSS1, PTPN22, PPP1R18, CBR1, ENSA, LOXL3, NOS1AP, RNF144B, CSPG5, MCOLN3, CABIN1, STX16, TNFRSF9, THRA, ATL3, RARG, MID1IP1, INAFM2, ACBD5, PRDM10, TACC2, ARHGEF3, GPR132, ATF4, GOLGA8A, LRRC42, MINK1, GBP1, DNM1, FNBP1, UBL4A, SLC18B1, HEBP2, BAZ2A, CCDC6, NUMA1, SHC3, AKAP17A, COL8A2, ATP11C, MACF1, MCU, TSPYL2, WDFY4, TSPAN31, TMED10, LSM11, SAMHD1, ELMO1, MAML1, NPC2, LAMTOR5, ALMS1, PLXND1, ATP6V1B2, JARID2, ITGAL, UBR7, INF2, RNF187, UBAC2, PSMB10, C1orf54, FBXO38, DGKZ, CAMSAP2, HCK, TPRA1, CCND2, C12orf75, DYNC1LI2, RNASE1, LDB1, XPC, RBM47, MSRA, ANKRD50, PPP1R12A, SYP, NCOR1, EZH1, RAB11FIP4, TANC2, SLAMF8, SLC30A1, BCL2A1, SSPN, VEGFA, IRF5, SLC36A1, FDX1, EP300, SCARF1, CYP4X1, GBP4, MAN2A2, ERC1, GMPR, FNDC3B, OSBPL9, ATP13A1, SDC1, CD80, ZDHHC7, EXOC6B, ARHGAP18, BEST1, SPRING1, SHB, CFAP119, PF4, CKAP5, RAB38, DOK3, TEX10, APP, PDCD10, DNM3, LARP1, GATD3, GMFG, PLEC, EIF3A, MRPL15, SUN2, RANBP3, CARD19, MFAP3, TGM2, USP8, RAPGEF6, GOT1, NLRX1, PREP, CLIC4, TRIM69, HMGN4, ARAP3, HDAC6, CD84, SLC8B1, ACOT13, SPTAN1, DOCK4, TNS3, NOL12, CBLB, PNP, NME1, IQGAP3, NIPBL, CDKN1A, VDR, BCL6, RASL11B, CREBBP, PRKX, MYO5A, BPNT1, LSP1, MAP7D1, CNDP2, ZNF706, MTOR, MBTPS1, TCTN3, MAP3K7, EXOC5, NKTR, PTGR1, CASKIN2, C1orf21, INPPL1, TMTC4, SLC6A8, DMXL2, EDNRB, PLD2, BRI3, FN1, FAM168B, TUBA1B, IRAK3, MMP19, HVCN1, DDRGK1, HNRNPU, WDR45, CD83, CALM3, MPC1, ACTR1A, SYNM, NUTF2, ACSS2, TMX4, ICE1, KIF3C, PGM2, GNPTG, HSPA9, ST6GALNAC2, MAP3K5, ERO1B, MACC1, ZNF804A, ZFP91, ASPHD1, RPL29, IL1A, IPO5, FZD1, SP110, RCE1, GON7, CTCF, GCLC, PPFIBP1, KIFC3, HNRNPF, SLC16A7, PIGX, SNX30, CD9, PTGER4, GGA1, TMEM179B, C2CD3, CDKN2B, NOTCH2NLB, RC3H1, MT-ATP6, TYMP, MAPRE1, SIRPA, TBC1D2, SNTB1, CAPN1, EIF4A1, DDX17, FAAP100, PKIG, DNMT1, PKP4, MYL12B, CCL8, RHOC, SHMT2, CD53, RNF111, SLC27A1, AKR1B1, LARS2, UAP1L1, MRPL37, WIPI1, SP6, USF3, RGS10, NUMB, ZCCHC4, EIF5, PRDX6, ELOVL1, DUSP7, IBTK, SLC26A11, PHACTR4, SDSL, TRPM7, CPEB4, MKNK1, LST1, GALNT12, KIDINS220, AKAP6, TMEM119, SELENOH, SH3KBP1, SRSF6, SEPTIN6, FLI1, FKBP3, RLIM, NR1H3, CYTH1, SIGLEC15, BID, RUFY4, CDC73, RNF166, APOE, DEMA1, UBXN11, DECR1, NCEH1, CCDC186, SCAMP4, ATG2B, HELZ, AP1S2, LOC102724023, FAM110B, RPL8, CDC14B, CAB39, TMEM138, GM2A, RPRD2, EBI3, ITPRIPL1, RCBTB2, DCBLD2, STIM1, IFNAR1, ATP5MC1, TRRAP, BAHCC1, KRI1, ANGPTL2, AFTPH, SULF2, PTCRA, MGST3, HSPA13, RGS16, PUM2, ZNF592, PRKAG2, GPX1, YWHAZ, TMEM243, HIPK3, C1orf226, SLA, FOXN3, GPAT2, SIGLEC10, TRIM8, RUFY3, ABHD12, SZT2, RREB1, LTBR, IDS, ADGRE2, BLCAP, MT1M, RPL36, SLC48A1, CDK2AP1, ASXL2, EIF1, DYNLRB1, AGO2, IRGQ, P2RY1, RPTOR, CDYL, SF3B1, TP53INP2, HTRA3, TMEM127, SOX13, PDK1, TTBK2, MYRF, TRMT6, TOMM34, PTTG1, CEBPG, MICB, FABP5, SELENON, HYOU1, MIF, ZC3H12A, RANBP2, RASSF4, PCNX1, ADGRD1, HPS1, MT1F, H2AC6, PGM1, AFF4, DNAJB6, ITGAX, ARHGAP30, BOD1L1, RIPOR1, MAP1A, SLC39A1, USF2, ADPRH, TMEM65, RAC1, EIF3H, POM121C, KTN1, SH3GLB1, SERPINB2, SRCAP, KDELR1, IL2RG, NUB1, ZNF880, RASSF2, FBXL6, ALDH9A1, MTX3, MAZ, LMAN2, TSPAN15, SNX8, CCL23, MEF2D, HERC2, ATG9A, PEX11B, LPL, IMMT, HTRA4, ACOT2, DGLUCY, DHRS4, BCL9L, LIPA, MMP7, HNRNPH1, SERPINA1, SUPT4H1, IFT52, CTSL, SEZ6L2, MT1X, PARM1, HAUS4, ABCC3, TCP11L1, ZNF587, MGLL, CNN2, DNAJC13, ISG15, PRDM1, FYCO1, CYB561A3, KYNU, CCSAP, PDIA4, CSRP1, NECAP2, JAK1, HLX, ATP2B1, UFC1, ZYX, ST3GAL1, TNNI2, PARP6, TMED8, VMA22, SATB1, MDN1, EXTL3, STX12, GRINA, LPCAT3, CFB, TGFBR2, APOC2, PCNX4, TRIP6, ATP6V1A, PDK2, INVS, EIF4B, RPL4, PHRF1, GOLGB1, UTP20, TENT2, ZCCHC14, MCM3AP, CCL1, PLEKHO2, TAGLN, NAV1, COTL1, CCDC88A, FGR, CYP27A1, WDR83, SOCS5, GPT2, FLRT2, SLC7A1, CIAO2A, PTPN18, SLC25A12, PPP1R7, ARHGAP1, LIF, ABHD3, CLEC4E, CTSS, GPC4, ADAM15, SAV1, BZW1, CCDC32, CYBC1, FABP3, FAH, GSTM4, CD63, WDFY3, SLC37A4, MTFR1L, ENO2, MYCBP2, STX11, RHBDF1, KLC1, NEK9, N4BP2L2, SIGLEC9, PDHB, GADD45G, VPS35L, HSPH1, LRP6, ASNS, MSI2, LTBP4, C1S, SLC38A6, SMARCA2, RENBP, KIRREL2, C3, C11orf68, ARHGAP27, PTBP3, IDO1, NAA50, XIAP, PDE3B, CALR, H1-0, ZNF532, DUSP4, STAB1, ST14, DCHS1, COQ7, GSN, SIPA1, HAUS2, ITGBL1, WSCD2, CST3, RNF13, STX3, GTF3C6, ATP13A2, GPR183, SLC35F2, GSS, MAP3K4, SMCR8, ZNF462, MTIF2, PPARGC1A, SEC23B, CCL13, GLIPR1, SLC39A8, GIT2, PLSCR3, LITAF, SCARB2, ZDHHC3, PLEKHJ1, ALAS1, PRXL2B, ACOT7, APOBR, PPARG, FOCAD, NFAM1, B2M, SLC30A3, NYAP2, RAPGEF3, PPM1H, RBM25, NIPAL2, PTPRE, CD47, UBXN7, KDM7A, RPS6, SEPTIN8, TBCB, ZDHHC5, ILF2, CALCOCO1, MYO18A, OPA1, TBC1D4, FTL, SCFD1, ABL2, PNKD, LGI2, MT1G, CLEC12A, P3H2, AKAP9, OGT, KCNJ5, OSBPL8, INSM1, ERO1A, PRR12, ATP6V0B, MAPRE3, AQP9, FDPS, ANO10, ETV5, LYST, SDHAF2, PTPN6, BRPF3, ZNF451, TMEM132A, TMEM35B, CCDC71L, SRRM2, PPP1CC, CXCL3, HSD17B4, ITGB5, ZNF584, DHDDS, GIPR, PIK3CB, PTK2B, SELENOP, NFATC1, GPR84, TXLNA, TBL1XR1, TLK2, DIAPH1, MMP2, PGAP2, MARK3, MAP3K6, KLHDC8B, RPS18, STEAP3, SULT1C2, CLEC11A, CADM1, NFE2L2, CCL7, PACC1, UHMK1, CD302, SLC25A20, TUG1, ANAPC7, EIF2AK3, CAPNS1, ATP6V0A1, RNF167, PHKG1, TTYH3, AKAP13, OXCT1, NES, SEMA4A, PI4KA, LRP1, PRMT2, PRKACB, PLEKHA8, RNASET2, S100A8, FAM89B, F2R, MOV10, NDUFS1, DPYSL3, NEURL3, TCP1, MTHFD1, DHX58, GTF2A2, NOTCH2, FASTK, FABP4, CDK13, SERPINB6, IKZF1, SOCS3, MFHAS1, MATR3, RGCC, ANTXR2, AGPAT3, ZCCHC2, SLC9D1, ADAM8, CPNE1, EMILIN2, TNFRSF10B, GLA, APOL1, PARVG, RELB, CISH, HDHD5, NUP50, MROH1, GNB2, PUM1, S100A3, SPSB1, FN3KRP, CD81, MGAT5, C1QC, EWSR1, EVL, PCMT1, TTPAL, TAF1D, NPR1, GAB2, SLC1A4, PBRM1, ACP2, STK24, GBP2, DST, PAICS, ABR, TARS1, ABCB9, TMA7, HMG20B, C1QB, AKIP1, RCN3, MET, NEK6, UBE2G2, PLXNB2, OTUD4, STAC, SNX17, TMSB4X, ENTHD1, PTDSS1, SPNS2, CCL3, STRADB, ZC3H13, TTYH2, ATAD3B, GOLPH3L, PLA2G15, RRBP1, CDC42BPA, SLC27A3, USP35, ACAA1, NACA, CCRL2, TLE5, TNIP1, EIF5A, ANXA1, SYNGR1, SMG1, STAMBPL1, APOL2, IL1RN, RPS5, ATP2C1, CCL19, PDPN, ERFE, PTPRO, BTBD10, CCAR2, PC, CAB39L, RBBP4, F5, NDUFB6, SNRNP200, GLUL, OXER1, ST6GALNAC6, TDP2, ADA, SELPLG, RAD54L2, STT3B, CKB, CD59, CXCL2, BLOC1S2, MAP4, MYO1C, RAB42, FKBP11, UBE4B, PLAUR, DHRS11, VASH1, GPR137, UTP6, ETHE1, RPL31, RAP1GDS1, EEF1B2, FBXW11, VMO1, ATP1B3, IL10RB, CREB3L2, UCP2, CAST, LMO4, ARMC7, CD36, SSH1, GNAS, GIGYF2, RABEP1, WHRN, RMND5A, KCP, TALDO1, RMDN2, LILRB3, DCAKD, ADAMTS14, CHRNA6, PDLIM7, SH3PXD2A, MAN2B1, PRRC2B, ARID3A, QSOX1, EVI2A, CD55, RCAN3, LARP6, UGGT1, UBE2D3, BDP1, WASF1, EPB41L3, CTSB, PAPSS2, KITLG, PILRA, PHF20L1, RPL10, TACC1, MRTFA, HCFC1, TNN, XPO1, PLA2G7, SCAMP3, MTMR14, ACAA2, RAP2A, PDCD6IP, EPAS1, AIMP1, HDLBP, ZNF395, BCAP31, ARPC5, PAK1, IFT122, DHX38, SDCBP, ZDHHC18, ZFYVE16, RAB40B, SLC31A2, LIMD2, TAX1BP3, ITFG1, SEPTIN11, NIPAL3, PFKFB2, ARMC9, PRPF8, BPTF, SLC6A12, MED14, ARMCX6, FILIP1L, ITCH, LGALS9, RHOQ, GP1BA, ADCK2, CLSTN3, BMAL1, CD164, PLD1, TMEM268, TBC1D2B, CELF2, LPCAT2, G3BP2, VDAC3, TFRC, USP40, MAPK1, SLC5A3, MT-ND1, OS9, RPS6KA1, BMAL2, AARS1, TNFRSF12A, CLN6, CNOT1, ECM1, WNK1, KLF11, NSD2, FAM107B, DDIT3, IFIH1, NDUFA5, CDH23, ACACA, RNF128, CHD9, DOK1, RHOA, MYOF, TMEM43, HPS6, TRIP12, TNC, ADH5, TACSTD2, RNF130, MTX1, ASPH, CHMP2A, ELF4, SYNGAP1, KMT2B, EPB41L1, G6PC3, SLC16A1, SLC15A3, CXCL5, CFDP1, ARHGAP23, HMGCL, UBE2W, ERN1, ITGAV, INIP, LAMC1, THEM4, HYAL1, FOSL2, PSME1, PEA15, TTL, RAB31, MYD88, NECTIN4, CTSD, ATG2A, MAPDA, PLXDC2, R3HDM2, GALNT1, PVALB, MT1H, PLK1, ARFIP1, MT1E, TSPAN14, HTT, ETFDH, PINK1, CTTN, TNPO1, PDZD8, CDK11B, PHACTR2, CES1, IQGAP1, GUCY1B1, GPD2, AK5, TUBGCP6, RAPH1, SLC39A14, ZKSCAN1, RUSC2, PPP2R2D, DHTKD1, MSR1, RSU1, IARS1, LATS2, CRIM1, RNF135, AP3S1, DNM2, CAMK1, DDX42, ATP1B1, CARD8, SLX4, ACP5, MICU1, ALDH3B1, BNIP3, APH1A, RIMOC1, ABCA1, ANKRD11, DIP2A, THRB, TUBA4A, TDO2, SORBS1, ITGA2, ZNF827, GAPVD1, SLC29A3, PDK3, N4BP2, DAPK3, WWC1, MADD, FJX1, KREMEN1, MELTF, GPD1, HIPK2, MAPKAPK3, SETD2, CES2, USP22, CLEC5A, FGD4, PTP4A2, ZNF516, GABARAP, TCIRG1, ATL1, VWA1, DHRS7B, SPCS1, IL17RA, STYXL1, ARFGEF1, MYO1F, MICOS10, PEPD, SH3BGRL, WAC, VPS45, CHI3L1, ACOX2, MREG, IGSF8, CCM2, TLK1, STBD1, ALDH4A1, TRIB3, BMP2K, RELT, ASAP1, MPRIP, SLC49A4, POLG, SPEN, PARP14, KCNC3, ARRDC1, RAI14, FNBP4, CLU, TXNRD3, CMTM6, PTPRM, STXBP2, JKAMP, ME2, HECTD1, ABCC4, SLC37A2, AP2B1, JDP2, EHD2, MON2, AGPAT4, IGSF6, BCKDK, OCIAD1, SLC4A2, TUBB, GYS1, HCST, RNF139, PEX19, MAD1L1, NIPSNAP2, ATG7, PELI1, TRAF6, SH3YL1, KLF7, COPZ1, PACSIN2, CUX1, EXT1, DNAJB9, GPR108, SYNGR2, PPP6R3, TMEM50A, RALGAPB, VGLL4, WDR45B, DOCK2, COBL, MEN1, FAM53B, TRIO, NBPF12, MYO1D, ATXN2L, SLC7A7, SLC9A1, PWP2, COL24A1, ITGA3, CMTM4, NBAS, DDIAS, CEP350, CWF19L1, SAMD4A, PDCD1, ADAMDEC1, DYRK1A, MT-ATP8, TBC1D9B, NCSTN, GYG1, OTUD7B, UBAP2, SYS1, PRR14L, PPDPF, C1QA, TMEM51, ABHD8, RHBDD2, ATP6V1C1, BABAM2, UBC, PHLDA3, TMBIM1, FDFT1, DNASE1L1, CREG2, FYB1, SMCO4, SMAD5, CD46, PKN2, CCDC102B, ITPK1, CIB1, CLMP, PPP2R5E, HERC6, R3HDM1, NRROS, ARFGEF2, SNX1, ABLIM3, ERGIC1, NF2, PTGIR, MIDEAS, PITPNA, LBH, RPS3A, TAOK1, RTN4, TTLL4, TOB1, SGMS2, FAM47E-STBD1, LIMD1, KALRN, TMC6, MRTFB, TNRC6A, ATP6V0D2, CCDC92, ASB13, SLC7A8, BBX, EML4, SEMA4D, DBI, VANGL2, KAT6A, HLA-DQB1, HSPB1, CXCL9, RPLP0, IGF2R, DPYSL2, PLEKHM1, SLC2A1, SH3BGRL3, TPGS2, ZEB1, SLC49A3, TWF2, FLNB, RNF145, PGD, POM121, HS3ST1, RPA1, GUSB, RPL23, AP3B1, PREX1, CCDC80, TNFSF13, CD82, SUPV3L1, MINDY1, CLTC, WARS1, MPZL1, SRGAP1, GPSM3, RRAS, NSD1, PKN3, UBE4A, STK10, PRUNE2, RTN2, ATF7IP, UBE2L6, DRAXIN, ZBED6, RPL9, FAM78A, CARM1, TERF2, KIF22, CDC37, GPNMB, SHC1, FPR3, PHB1, OLFML2B, AHR, RAB1A, CD38, VTI1B, NCAM1, CD72, GRB2, ARPC3, CLEC4A, HERPUD1, PELI2, LGMN, MANBA, BTBD6, RHOBTB2, SORBS3, CRTAM, CBX6, TMED3, SRSF5, TMEM181, LILRB4, ANXA2, ESYT1, CCNY, FAM120A, FKBP14, COLGALT1, RPS8, EEF1D, ACE, DDB1, HLA-B, GNG2, NDUFB9, PDE4DIP, UCK2, AKR7A2, RAB6A, NDUFS3, ISCU, RAB5IF, CGNL1, PGBD5, OXR1, TBC1D1, CSNK1A1, SCPEP1, F3, TFEB, NHSL3, DHCR24, ATXN1, LYPLA2, TP53BP1, TPM3, PFKP, FOLR2, RBFOX2, RMDN3, TIPE1, WDR7, XPR1, KCNN4, APOO, AFF1, IFI16, TSTD1, GALNT14, CHIT1, LRRC25, SLC45A3, SEMA6B, ASH1L, HLA-F, SELENOF, OCRL, EIF4G1, HPS5, BCAR3, IGF1, NIBAN1, SPAG9, MFSD12, RAB11FIP2, SELENOW, TIMP2, KCTD10, THOP1, VPS13D, FGD1, ACSS1, OAF, NOP53, ITPA, CLSTN1, LDHA, SEPTIN2, YIPF1, IL6ST, PRAM1, LMBRD1, MYOZ1, DHRS7, WDR1, GFM1, NCK1, NUP98, MSANTD3, DOCK3, MACROH2A2, TUBB2A, FAM20C, ZNF638, IL18, NR3C1, TUT7, GALNT11, CAPG, SERTAD2, RNH1, TMEM154, CYP27B1, UBR5, SGCG, ZNRD2, SNRPA1, SLC30A9, PSTPIP1, SMC6, LRCH1, ABCB5, KDM1A, ASAH1, COL18A1, BTBD7, BAX, PXN, UVRAG, CLCN3, CHCHD10, UNC13B, MVD, SERF2, TTC3, HAVCR2, NDUFV2, GNAQ, BAMBI, SPATA20, TOMM40, SIPA1L1, UBE2N, TSFM, GNPTAB, FRYL, CYB5R1, TM4SF1, ALDH3A2, DCAF5, FZR1, MTMR9, PLD3, CCNF, ERG28, TRPS1, RABGAP1L, TMEM117, TPMT, ABHD16A, FNDC10, CMAS, EHMT2, P2RY2, ARHGEF2, PRKCD, MS4A4A, RHOG, SACS, DDIT4, CEP170, MAP4K4, SLC12A6, MARCHF2, SBNO2, EFTUD2, PRKCH, ADA2, CYFIP2, PLS3, CDK6, ATP13A3, TPST2, GPX4, PRKACA, RNF122, KCNMB1, CIAO1, RPS6KA2, INPP5B, BIN2, NFE2L1, TRERF1, KDM5C, PRP4K, AHNAK2, PMFBP1, GNS, PEX14, DPP4, VPS29, COL7A1, GGA2, SMPDL3A, PDPR, MAST2, MCTP1, ARF1, IRF1, UNC5B, RPL13, SAT1, ATP2A3, MPP7, GOSR1, SQSTM1, ELK1, FCER2, RNPEP, MT-ND2, TNK2, AK8, RNF213, MGST1, ATF3, ARRB2, CTBP2, CDC42EP5, ANAPC16, CYP4V2, SP3, RPS4Y1, CDR2, NCAPH, BUB1B, INTS7, ILF3, AMFR, PEF1, ATG14, ALDH5A1, MORF4L1, MLXIP, NCF1, MYSM1, CLIP1, FAR2, SYNJ1, CSPG4, PLIN3, STK38, MT-ND3, IGSF3, CTSH, EIF3J, EGLN2, NPIPB12, BHLHE41, SPAST, KLHL21, ARMCX3, SYNE3, ADAM10, TSPAN33, RERE, BDH1, CHD1L, SRGAP3, PIK3R6, TLN1, SAE1, SETX, RBM33, PTPA, ZNF704, ITPKB, AGTRAP, MEF2A, USP38, DBN1, RGS12, OLR1, ZNRF3, ABI1, PPM1M, LMNA, CALM1, DRAP1, FLOT1, NPL, DOCK5, PRPF39, FTH1, TMEM273, ATF6B, C5AR1, DYRK3, NEU3, PPP1CA, FXYD6, RTKN, CAPN2, COL27A1, ANKHD1, PPFIA1, LNX1, CSK, TUBA1A, SQLE, IL2RA, TRPV4, PIP5K1C, MPC2, BIRC3, PCBD1, GSTT2B, ALCAM, RCAN1, PAQR4, DLG5, TRAK2, PSME2, ZMYND11, SUMF1, STRIP2, PKIA, ESYT3, HLA-DPA1, SUSD3, CHD4, GSTO1, NAA40, SFMBT1, HSPG2, NOP2, CCL5, RPS27A, HDGF, IFT25, CRABP2, MSL1, NPHP4, CLPX, MOSPD1, MAPK14, SLC28A3, CSNK2B, SLC4A7, CCNA1, SH3BP1, ZFX, CCL2, TPM4, FURIN, MBOAT7, CCL18, MCM6, DNMBP, ACTN4, GGCT, CD93, SECTM1, ATXN7, HEXB, ATRX, SCAMP2, PIK3C2A, TSC2, PTGS1, THEMIS2, ABCA2, NFIC, SUPT16H, CCDC69, TAOK3, LFNG, DHX9, GAS2L1, TPP2, KIF13A, USP24, UPF1, BCL7C, ITSN2, MS4A6A, SH2D4A, BTG2, TNS1, LRRK2, AHCTF1, ALDOC, CD300E, CUEDC1, GPC1, RAB11FIP5, IFNGR2, KMT2C, P2RX4, CEP250, DOCK8, RAB5C, SCAF8, SPR, CLIC1, PEAK1, JMJD1C, NRDC, NAT14, SLC7A5, NRP2, BCAT1, AP2S1, PACSIN3, CTDNEP1, CAMK2B, CDC42, ABTB2, ADCY7, ZBTB17, TEP1, ZEB2, H2AC19, AHNAK, KMT2A, ENOX2, DIXDC1, MYO9B, CENPF, TIMP3, THADA, PRKDC, PRRC2A, PRDX1, CYB5A, PLA2G4C, SPPL2A, LDLRAP1, ATG16L1, GABARAPL1, CD52, CFL1, UBFD1, ARF5, MARCHF1, CSRP2, JCAD, PSD4, TRPV2, DNAJA4, FCGR3A, PIKFYVE, CCL22, ADO, HELZ2, ABHD6, CREG1, GALM, ARL4C, VARS1, EZH2, MKI67, NOL11, PLCB2, SLC11A1, MBD4, AGPAT2, FLOT2, GALK2, VPS13C, PLXNC1, ENG, UBR3, ATP8A1, ADCY3, CHD2, RAB7B, ATP2B4, ZNF292, SSBP3, SLC25A39, SEC24C, ALOX15B, CALML4, SEC63, DNASE2B, SLC9B2, MSMO1, SPN, SEC24A, INTS13, MYL12A, SIPA1L2, APLP2, SLC2A6, RALGDS, CDK18, NBEAL2, FCGR1A, IFI6, DENND4C, AVL9, NOTCH2NLA, PLCG2, FCHSD1, NADK, KCNAB2, NPLOC4, AKT2, RPS10, NQO1, EDEM3, RAB4B, ACY1, ORAI1, RNPEPL1, TRPM2, TAF1, TMEM102, HECTD4, SEPTIN9, GTF2I, SNX29, IPO7, CCL4, AMPD3, PIEZO1, DESI1, BCL2L13, DGKI, CACUL1, NIPA1, PTS, HSPA5, ST7L, MARS2, RNF115, ESPL1, PIM1, NCOR2, FAM156A, FAM219A, MVK, MYO1B, ITGB3, ODC1, FECH, SDC2, MARCO, FGFR1, NT5DC3, ZBTB7B, CALHM2, RETREG1, SETD5, HSP90B1, KMT2D, ARID1A, F13A1, MAST4, BCL2L1, HK3, MT2A, ANXA4, FCMR, BSCL2, DCTN1, SPTBN1, GPR65, ABHD4, NAP1L1, NDRG3, GOLGA3, GNL3L, CD109, TMSB10, BTAF1, SPG7, IGSF10, ARAP1, MAP3K7CL, LAMP1, OAZ2, TUBA8, WDR11, PLEK, MMP14, SLC38A12, LAMP2, TATDN2, EHD3, MDM4, VNN1, PALLD, PSAT1, S1PR2, CD300LF, TOP2A, ALPK3, SLC44A2, PKM, ARHGAP35, MYL9, CD37, SLC39A11, KRTCAP2, P4HA1, FCER1G, ERBIN, PNPLA6, RNF217, FOXO4, FNBP1L, ZNF438, ASPSCR1, GAL, DHRS4L2, LILRA2, FOXP4, CSF1, PRRC2C, SEC24D, C6orf62, YBX1, ADRA2B, CPE, TSC22D1, PLIN2, PIP4K2C, ADAM12, APIP, CPQ, PSMB3, GSR, FMNL3, KDM2A, SGK1, GPAT3, ROCK1, CHAC1, FLVCR2, APAF1, PML, PEX6, PHTF2, CMTM7, FYN, WDTC1, WDR62, TNFAIP2, SDHC, ASB5, RPL3, CRYBG1, FBP1, DCTN5, EEF1A1, C3AR1, STAT5A, PTPN11, MGAT1, HK2, PTPRC, OCIAD2, PPP2R5D, PADI2, ZXDC, NDRG2, DDAH2, RGS3, DYNLT1, ZNF407, SEPTIN7, EPG5, KIAA0040, SCRN1, ABCC5, COL6A2, TSPAN17, SLC1A3, UBE2A, FXYD5, HTATIP2, ST6GAL1, MGAT4A, SPON2, CLASP2, PSMD12, ZNF655, CBL, SON, FERRY3, CERT1, LRBA, STAT1, CYGB, HERC1, CSNK1G2, RTN1, S100A4, SERPINB9, LMAN1, ARHGEF12, LPCAT1, KAT2B, EFR3A, MED15, NMT2, ACVR1B, ATP1A1, NHLRC3, LIMK2, NSMCE2, SIDT2, APOOL, NAGK, PPIP5K2, LRRFIP1, PLBD1, CYFIP1, SMC4, ARV1, WSCD1, TNFRSF1A, ALPK1, USP7, SFT2D1, TP53BP2, LCP2, SERPINI1, MIMS2, PIGK, DCAF1, PTPN1, HNRNPDL, RHBDF2, UNC13D, ACO1, PCGF5, ARHGEF37, LYN, PTPRA, ARHGAP21, SNX5, RPS16, P2RX7, HK1, EP400, DYNC1H1, GPX3, MAFF, RESF1, TRIM54, RBM38, CDA, CAPZB, SLC1A5, LAIR1, CACYBP, FARP1, PPBP, COLEC12, DMAC2, KIAA1191, CELSR1, TNFRSF1B, TMEM14C, CNP, LILRB1, SLC6A17, HM13, ATP9B, NISCH, SSR3, CCZ1B, PRXL2A, ZMIZ1, TNFRSF11A, ZNF274, IDH2, CEMIP2, ARHGAP25, GAPDH, CPM, NCLN, ST3GAL5, ANGEL1, CAPN15, TARBP2, TP53I11, SOS1, CMIP, GEN1, ROCK2, SEC16A, MPND, ENTREP2, CYP51A1, ARSB, IKBKE, HLA-A, GLS, LACTB, KIAA0930, CEBPB, TGFBI, HRH2, AGO1, GOLGA4, VASP, JUNB, WSB1, WIPF3, AIG1, COX5B, FEZ2, GLIPR2, UBR4, B4GALNT3, ASCC2, TUT1, RPS3, NCF2, MRC2, NIN, FCN1, LGALS8, TOR3A, UBE2E2, SLCO4A1, CYLD, LTA4H, MYL6, ACAT2, STIP1, DUSP10, EMILIN1, TIPARP, TAP1, OPTN, FCHSD2, ECI1, MTA2, NBPF14, SEC22C, ORAI2, EVI2B, XKR8, EEPD1, RAP1B, HSD11B1, SRSF1, CMTM3, CCND3, NMI, KIAA1328, VPS39, LAMTOR1, SMARCA4, HAGH, EDEM2, AHDC1, UBE2I, ZFYVE21, USP34, NDUFS2, MAN1A1, DDIT4L, GNAI2, ZBTB40, LRCH3, SREK1, COMMD7, CHD8, PCDHGC3, SYNE1, ANKH, NLN, FLNA
